Paper: PMC11428381
Gene lists read by software from the paper's tables and supplementary files (Rummagene). Names were converted to human gene symbols, whatever the organism studied; row order is not kept.

Column: 13041_2024_Article_1141.nxml-Table_2-Unnamed_0
Genes (13): GABRA1 GABRA2 GABRA3 GABRA5 GABRB1 GABRB2 GABRB3 GABRD GABRE GABRG1 GABRG2 GABRG3 GABRQ
